Paper: PMC7829870
Gene lists read by software from the paper's tables and supplementary files (Rummagene). Names were converted to human gene symbols, whatever the organism studied; row order is not kept.

Column: molecules-26-00407.nxml--Gene_Product
Genes (10): BIRC2, FBXO32, FBXO40, KRT8, NEDD4, TRAF6, TRIM32, UBR4, UBR5, WWP1
